Paper: PMC8510793
Gene lists read by software from the paper's tables and supplementary files (Rummagene). Names were converted to human gene symbols, whatever the organism studied; row order is not kept.

Column: ECAM2021-6480381.nxml--Symbol
Caption: hederagenin, and calycosin play important roles in HQSJZD. The specific results are shown in **Table 3**  Topological analysis of compound-target network of HQSJZDA6B1PTGS2ESR1A4ARPPARGNOS2A3CALM1PTGS1GSK3BESR2MAPK14D1A5ADRB2ACHE
Genes (13): PRSS1, ESR2, CALM1, NOS2, DPP4, PTGS1, CHEK1, CDK2, AR, PTGS2, HSP90AB1, SCN5A, NCOA2

Column: ECAM2021-6480381.nxml--Target
Genes (13): TWF1, PTGS1, ACHE, NOS2, PTGS2, GSK3B, CALM1, ADRB2, MAPK14, PPARG, AR, ESR2, ESR1
